Gene lists read by software from the paper's tables and supplementary files (Rummagene). Names were converted to human gene symbols, whatever the organism studied; row order is not kept.

Genes (32): RARRES2, PTGDS, TUBB, CCN1, AEBP1, IER2, COL8A1, MDK, S100A16, THBS2, SFRP2, C1R, LOXL1, CLU, DUSP1, CCN2, LUM, CTSK, COL11A1, DCN, VCAN, INHBA, C1S, MMP2, ANXA2, CCDC80, HTRA1, NNMT, HSPA1A, FBLN1, CTHRC1, NBL1
Column: mmc2.xlsx-DEGs_of_CAF_c1-Table_S1_Marker_genes_of_CAF_c1
Caption: Supplementary data 2

Genes (47): TPPP3, SPON2, COL4A1, COX4I2, LHFPL6, ID3, CAV1, PGF, A2M, UACA, MGP, TNFAIP6, KCNJ8, CHN1, CLIC1, OAZ2, TAGLN2, PPP1R14A, CD248, C11orf96, RHOC, ISG15, PDGFRB, MAP1B, ITGA1, PHLDA1, RGS5, SEPTIN4, MFGE8, HES4, HIGD1B, SELENOW, COL18A1, CHCHD10, CRIP2, GNG11, COL4A2, INAFM1, SEPTIN7, PLAC9, NOTCH3, PLXDC1, COXFA4L2, PDLIM1, MEF2C, CCDC102B, TFPI
Column: mmc2.xlsx-DEGs_of_CAF_c2-Table_S2_Marker_genes_of_CAF_c2
Caption: Supplementary data 2

Paper: PMC9679440
